Source: Rummagene, which extracts columns of genes from supplementary tables. Genes are given as human symbols even where the study used another organism, and not in the table's order.

Genes (476): ABCB10, ABCD2, ACO2, ACSF3, ACTA1, ADAMTS20, ADCK2, ADCY2, ADM, AGAP9, AGK, AGT, ALG10B, AMPD3, AMZ1, ANKRD11, ANKRD16, ANKRD33B, ANO6, ANXA8, ANXA8L1, APC2, APOBEC3A, APOBEC3B, APOBEC3C, APOBEC3D, APOBEC3F, APOBEC3G, APOBEC3H, ARF1, ARID2, ARL17A, ARL17B, ARV1, ARVCF, ASPNAT, ATAD2, ATF3, ATF4, ATP5F1C, ATP5F1D, ATPSCKMT, BATF3, BLTP1, BPIFC, BRAF, BRAT1, C19orf25, C1orf198, C1orf35, C22orf39, C22orf42, C7orf33, C8orf76, CACNA1I, CALCA, CALCB, CAPN9, CARD11, CBARP, CBFA2T3, CBX3, CBX7, CCDC126, CCDC134, CCDC169, CCDC169-SOHLH2, CCSAP, CCT5, CDC45, CDCA7, CDCA7L, CDH15, CDNF, CEBPD, CELF2, CENPM, CFAP90, CHADL, CHRNA6, CHRNB3, CHST12, CIRBP, CLDN5, CLEC5A, CLPTM1L, CLTCL1, CMBL, CMSS1, CNPY1, CNTN1, CNTNAP2, COG2, COL8A1, COMT, CPNE8, CPVL, CREB5, CRHR1, CRHR2, CSDC2, CTBP1, CUL1, CYB5R3, CYP2D6, CYP2D7, CYP2R1, DAZAP1, DBX2, DCBLD2, DCLK1, DENND11, DENND2A, DEPDC5, DESI1, DGAT2, DGCR2, DGCR6L, DGCR8, DISC1, DKK4, DNAH11, DNAJB6, DNAJB7, DRG1, EFNA2, EGLN1, EIF3B, EIF4ENIF1, ELFN1, ENTHD1, EP300, ESS2, EVX1, EXOC8, EZH2, FAM107B, FAM174C, FAM221A, FAM25C, FAM25G, FAM89A, FASTKD3, FBH1, FGFR3, FILIP1L, FLVCR1, FNTA, FRG2C, FRY, FSAF1, GALNS, GALNT2, GAMT, GARIN4, GATA3, GDI2, GGCT, GJC2, GNA12, GNB1L, GNPAT, GOSR2, GP1BB, GPNMB, GPRIN2, GRAP2, GSC2, GSDME, GUK1, GXYLT1, H2AC25, H2BC26, H3-4, HAUS3, HGSNAT, HIBADH, HIRA, HNRNPA2B1, HOOK3, HOXA10, HOXA11, HOXA13, HOXA6, HOXA7, HOXA9, HSPA14, HYCC1, IBA57, IGF2BP3, IKBKB, IL15RA, IL2RA, IL6, INMT, INPP5J, INSC, INTS1, IQCE, IRAK4, ITIH2, ITIH5, JAZF1, JMJD4, KANSL1, KCNK1, KDM2B, KIF21A, KIN, KL, KLHL7, L3MBTL2, LETM1, LFNG, LIMK2, LMBR1, LRRC37A2, LRRK2, MAB21L1, MAD1L1, MAEA, MAFK, MALSU1, MAP10, MAP3K20, MAP6, MAPT, MCHR1, MEI1, MGAM, MGAT3, MICALL2, MIDN, MIEF1, MINDY4, MNX1, MOGAT2, MORN3, MRM2, MRPL40, MRPL55, MRPS33, MRTFA, MTRR, MTURN, MXD4, N4BP2L1, N4BP2L2, NAGA, NBEA, NDUFA6, NDUFB2, NDUFS7, NELFA, NELL2, NENF, NFAM1, NFE2L3, NICOL1, NOB1, NOD1, NOM1, NPVF, NPY, NSD2, NSF, NSL1, NTAQ1, NTM, NTPCR, NUDT1, NUP133, NUP42, OBSCN, OPCML, OR9A4, ORAI1, OSBPL3, PABPN1L, PATZ1, PCNX2, PCSK4, PDE3B, PDGFB, PDIA4, PDS5B, PDZRN4, PFKFB3, PGBD5, PHETA2, PHF5A, PIK3IP1, PISD, PLA2G3, PLAT, PMM1, POLB, POLDIP3, POLN, POLR3H, POMK, POTEA, PPHLN1, PRICKLE1, PRKCQ, PRKDC, PRR14L, PRSS37, PRSS38, PSMG3, PUS7L, RAB4A, RAD51B, RANBP1, RANGAP1, RAPGEF4, RAPGEF5, RBFOX1, RBM17, RBM33, RBX1, REDIC1, RFC3, RFPL2, RFPL3, RHOF, RHOU, RNF170, RNF185, RNF187, RNF32, ROPN1L, RPL3, RPRML, RPS15, RPS19BP1, RRP7A, RTCB, RTL10, RTN4R, SACK1A, SACK1F, SBF2, SCAF11, SEC14L1, SEMA5A, SERHL2, SETD1B, SFI1, SFMBT2, SGSM3, SHH, SHISA8, SIPA1L2, SKAP2, SLC12A7, SLC20A2, SLC22A31, SLC25A1, SLC25A17, SLC2A13, SLC35F2, SLC35F3, SLC38A1, SLC5A1, SLC5A4, SLC6A18, SLC6A19, SLC6A3, SMDT1, SMIM19, SMIM45, SNAP47, SNU13, SNX10, SNX19, SNX8, SOHLH2, SPATA19, SPATA45, SPIDR, SPPL2C, SPRTN, SREBF2, SSBP1, ST13, ST3GAL6, STARD13, STEAP1B, STH, STK11, STK31, SUV39H2, SYNGR1, SYT15, TAB1, TACC3, TAF3, TAF5L, TANGO2, TARS3, TAS2R1, TAS2R3, TAS2R38, TAS2R4, TAS2R5, TASOR2, TATDN3, TAX1BP1, TBX1, TCF20, TEF, TENT4A, TERT, THAP1, TMEM117, TMEM120B, TMEM184A, TNFRSF13C, TNRC6B, TOB2, TOMM7, TRA2A, TRAPPC2L, TRIL, TRIM11, TRIM17, TRIM67, TRMT2A, TSNAX, TSSK2, TTC13, TTYH3, TWF1, TXNRD2, UBE3C, UFD1, URB2, UVRAG, VDAC3, WBP2NL, WEE2, WNT11, WNT3, WNT3A, WNT9A, WNT9B, WWP2, XPNPEP3, XRCC6, YAF2, YWHAH, ZAR1L, ZC3H7B, ZCRB1, ZDHHC8, ZFP36L1, ZFYVE28, ZHX1, ZNF100, ZNF208, ZNF212, ZNF257, ZNF282, ZNF398, ZNF425, ZNF43, ZNF676, ZNF678, ZNF717, ZNF729, ZNF778, ZNF783, ZNF786, ZNF98, ZNRF2
Column: 41591_2023_2304_MOESM9_ESM.xlsx-2c-Unnamed_1

Genes (799): ABCA13, ACAD8, ACAP2, ACAT1, ACP1, ACR, ACTL9, ADAM10, ADAM17, ADAMTS16, ADCY1, ADI1, ADM2, ADNP2, AEBP1, AFG2B, AGXT, ALDH1A2, ALG12, ALKAL2, ALKBH6, ALLC, AMIGO2, AMPH, AMZ2, ANKMY1, ANKRD18B, ANKRD27, ANKRD30BL, ANKRD63, ANO6, AP3M2, AP4E1, APLP1, APOD, AQP12A, AQP12B, AQP3, AQP7, AQP9, ARHGAP33, ARHGAP8, ARID2, ARL10, ARL4D, ARPP19, ARSA, ARSG, ARTN, ASAP2, ATM, ATOSA, ATP4A, ATP6V0B, ATP8B4, ATXN10, B2M, B3GAT1, B4GALT2, BAG1, BAHD1, BCL2L10, BCR, BDP1, BLOC1S6, BLVRA, BMF, BPTF, BRCA1, BRD1, BRD10, BSG, BUB1B, C15orf62, C17orf58, C19orf12, C1QTNF9B, C1orf122, C7orf25, C7orf57, CALR, CAMK2B, CAPN10, CAPN3, CAPNS1, CARTPT, CATSPER2, CCDC24, CCDC32, CCDC9B, CCM2, CCNDBP1, CCNE1, CCPG1, CD177, CD22, CD274, CDAN1, CDC14C, CDC42BPA, CDK11A, CDK11B, CDK13, CDKN2A, CDKN2B, CDPF1, CEBPA, CEBPG, CELSR1, CEP152, CEP89, CERK, CGNL1, CHAC1, CHD1, CHKB, CHMP5, CHORDC1, CHRNA6, CHRNB3, CHST14, CHST8, CIMAP1B, CKMT1A, CKMT1B, CLEC4A, CLIP3, CLTB, CMPK2, COA1, COBL, COLEC11, COPS2, COQ8A, COX6B1, COX7A1, COXFA4L3, CPSF3, CPT1B, CRELD2, CTDSPL2, CTSB, CTXN2, CUL5, CWH43, CYP19A1, CYP4F2, DACH1, DAND5, DAPL1, DBNL, DBX2, DCAF5, DCUN1D4, DDC, DDX56, DEFB103A, DEFB103B, DEFB104A, DEFB104B, DEFB105A, DEFB105B, DEFB106A, DEFB106B, DEFB107A, DEFB107B, DEFB109B, DEFB130A, DEFB134, DEFB135, DEFB136, DEFB4A, DEFB4B, DENND6B, DISP2, DKK4, DLL4, DMAC1, DMKN, DMRTA1, DMXL2, DNAAF4, DNAJA2, DNAJC17, DNASE2, DPH2, DPY19L3, DTWD1, DUOX1, DUOX2, DUOXA1, DUOXA2, DUSP28, DUT, DUX4, EHD4, EID1, EIF2AK3, EIF2AK4, EIF3J, EIPR1, ELAVL2, ELL3, ELMO1, EPB42, EPDR1, ERMP1, ETV2, EXD1, FAAP24, FAF2, FAM110C, FAM174A, FAM187B, FAM227B, FAM86B1, FAM90A1, FAM90A10, FAM90A14, FAM90A18, FAM90A19, FAM90A7, FAM90A8, FAM90A9, FARSA, FASTKD4, FBLN1, FBN1, FDFT1, FFAR1, FFAR2, FFAR3, FGF22, FGF7, FHL3, FIGNL1, FNTA, FOXD4L4, FRG1, FRG2, FRG2C, FRMD5, FRYL, FSIP1, FSTL3, FXYD1, FXYD3, FXYD5, FXYD7, GABPB1, GADD45GIP1, GALK2, GANC, GAPDHS, GARRE1, GATM, GCDH, GCHFR, GCK, GCOM1, GLB1L2, GLB1L3, GLDC, GLDN, GLI3, GNAZ, GNB5, GOLM2, GPATCH1, GPC1, GPI, GPR141, GPR176, GPR35, GPR39, GPT2, GRAMD1A, GRAMD4, GRB10, GTF2H2, GTSE1, GZMB, H2AZ2, HACD4, HAMP, HAUS2, HAUS5, HCN2, HCST, HDAC10, HDC, HDIP1, HECW1, HGSNAT, HIGD2A, HJV, HMX1, HOOK3, HPN, HSBP1L1, HSPB6, HUS1, HYPK, IAH1, ICE1, ID2, IFI35, IFNA1, IFNA10, IFNA13, IFNA14, IFNA16, IFNA17, IFNA2, IFNA21, IFNA4, IFNA5, IFNA6, IFNA7, IFNA8, IFNB1, IFNE, IFNW1, IGFBP1, IGFBP3, IGFLR1, IKBKB, IKZF1, IL17REL, IL33, INHBA, INO80, INPP5B, INSL4, INSL6, IPO13, IRX1, ITGB1BP1, ITPKA, ITPKB, IVD, JAK2, JMJD7, JMJD7-PLA2G4B, KCNG2, KCNJ12, KCNJ18, KCTD15, KDM4C, KIAA0930, KIAA1191, KIDINS220, KIF1A, KIR2DL1, KIR2DL3, KIR2DL4, KIR2DS4, KIR3DL1, KIR3DL2, KIR3DL3, KIRREL2, KLF1, KLHDC7B, KLHL1, KLHL9, KNL1, KNSTRN, KPNA2, KRTDAP, LCMT2, LEO1, LGI4, LILRB4, LIN37, LIPC, LMF2, LRFN3, LRP3, LRRC57, LRRC66, LSM14A, LSR, LTK, LYSMD2, MAB21L4, MAD2L1, MAG, MANEAL, MAP1A, MAPDA, MAPK11, MAPK12, MAPK6, MAPK8IP2, MAPKBP1, MAST1, MBD3L1, MBOAT2, MCCC2, MFAP1, MGA, MINDY2, MIOX, MLANA, MLC1, MMP23B, MNS1, MOV10L1, MPLKIP, MRPL32, MRPS24, MTAP, MTF1, MUC16, MUC20, MYEF2, MYL7, MYLK3, MYO1G, MYO5A, MYO5C, MYT1L, MYZAP, NAALAD2, NACAD, NAIP, NBPF1, NBPF10, NBPF15, NBR1, NCAPH2, NDUFAF1, NECAP1, NEDD4, NELL2, NETO2, NFKBID, NFX1, NME8, NOL11, NOL6, NOP16, NOVA1, NPAT, NPC1L1, NPHS1, NUDCD3, NUDT19, NUP50, NUSAP1, OCIAD1, OCIAD2, OGDH, OIP5, ONECUT1, OR10H1, OR10H5, OR11H12, OR11H2, OR1M1, OR2Z1, OR4F15, OR4F6, OR4M1, OR4M2, OR4N4, OR4Q3, ORC6, OTOS, PAK6, PANX2, PARD6G, PATL2, PCDH9, PCED1B, PDCD1LG2, PDCD2L, PDCD5, PDE5A, PDIA3, PEPD, PGAM2, PHF21B, PHGR1, PIGB, PIM3, PKD1, PKD1L1, PKDREJ, PLA2G4B, PLA2G4D, PLA2G4E, PLA2G4F, PLAT, PLCB2, PLEKHF1, PLGRKT, PLXNB2, POLB, POLD2, POLM, POLR2I, POLR2M, POLRMT, POM121L12, POMK, POP4, POTEB, POTEG, POTEH, POTEM, POU6F2, PPARA, PPIA, PPIAL4D, PPIAL4E, PPIAL4F, PPIP5K1, PPP1R14D, PPP1R2, PPP2R1A, PPP6R2, PRODH2, PROSER3, PRR5, PRR5-ARHGAP8, PRSS1, PRSS2, PRSS57, PRSS58, PRTG, PSEN2, PSENEN, PSG1, PSG11, PSG2, PSG3, PSG4, PSG5, PSG6, PSG7, PSG8, PSG9, PSMA2, PURB, PXDN, PYGO1, PZP, RAB26, RAB27A, RAB36, RAB39A, RABL2B, RAD23A, RAD51, RALA, RAMP3, RANBP6, RASGRP1, RBFA, RBM42, RFX7, RGS9BP, RHOV, RHPN2, RIBC2, RIC1, RLN1, RLN2, RMDN3, RNASEH1, RND2, RNF126, RNF144A, RNF170, RNF44, RNPEPL1, RPAP1, RPAP3, RPIA, RPS7, RPUSD2, RSAD2, RSL24D1, RSPH14, RTF1, RTL6, SBF1, SBSN, SCAF11, SCG3, SCGB2B2, SCN1B, SCO2, SDHAF1, SECISBP2L, SELENOO, SEMA6D, SERF1A, SERF1B, SERF2, SERINC4, SF3A3, SFRP4, SGCB, SH3YL1, SHANK3, SHC4, SHCBP1, SHF, SHISAL1, SIMC1, SIRAL2, SLC10A4, SLC12A1, SLC16A6, SLC20A2, SLC24A5, SLC27A2, SLC28A2, SLC30A4, SLC35E2B, SLC38A1, SLC38A2, SLC38A4, SLC66A2, SLC6A9, SLC7A10, SLC7A9, SLTM, SMC1B, SMIM19, SMN1, SMN2, SNAP23, SNTG2, SORD, SOX11, SPAG11A, SPAG11B, SPATA13, SPATA18, SPDYE1, SPG11, SPINK4, SPINT1, SPMIP7, SPMIP9, SPPL2A, SPRED1, SPTBN5, SQOR, SRP14, ST3GAL3, STARD3NL, STARD9, STK17A, STRC, STUM, STXBP6, SUGCT, SUN3, SYCE2, SYCE3, SYNE4, TAFA5, TANC1, TARP, TBC1D22A, TBCB, TCF12, TDRD12, TERB2, TEX101, TEX9, TGM5, TGM7, THAP1, THAP8, THBS1, THOC3, TIPE3, TMCO5A, TMED4, TMEM106A, TMEM147, TMEM18, TMEM62, TMEM87A, TMOD2, TMOD3, TNS3, TP53BP1, TP53TG3, TP53TG3B, TP53TG3C, TPD52L3, TPO, TRABD, TRAF7, TRAPPC12, TRIM49, TRIM49D2, TRIM64, TRIM64B, TRIM69, TRMU, TRPM7, TSHZ3, TSLIG3B, TTBK2, TTC38, TUBGCP4, TUBGCP6, TXNL4A, TYMP, TYRO3, TYROBP, U2AF1L4, UBA2, UBE2D4, UBR1, UBTFL1, UHRF2, UNC13C, UPK1A, UPK3A, UPP1, UQCRFS1, URGCP, URGCP-MRPS24, URI1, USF2, USP17L2, USP50, USP8, VAT1, VDAC3, VPS18, VPS35, VPS39, VPS41, VSTM2B, VWC2, WDR62, WDR72, WDR76, WDR88, WDSUB1, WNT7B, WSB1, WTIP, XXYLT1, YAE1, YKT6, YRDC, YWHAQ, ZAR1, ZBED4, ZBTB32, ZFP14, ZFP82, ZFYVE19, ZMIZ2, ZNF106, ZNF146, ZNF181, ZNF260, ZNF280D, ZNF30, ZNF302, ZNF345, ZNF382, ZNF420, ZNF461, ZNF507, ZNF529, ZNF536, ZNF558, ZNF565, ZNF566, ZNF567, ZNF568, ZNF585A, ZNF599, ZNF616, ZNF678, ZNF705A, ZNF705D, ZNF705G, ZNF717, ZNF790, ZNF792, ZNF829, ZNF836, ZNF850, ZPBP, ZSCAN2, ZSCAN29
Column: 41591_2023_2304_MOESM9_ESM.xlsx-2c-Unnamed_5

Genes (62): ANAPC16, ATP6AP2, ATP6V1H, B2M, BCL2L11, BFAR, BLK, BRAF, C2orf76, CDKN2A, CETN2, CHD2, CNPY2, COPS7A, CXXC5, DCAF15, DNAJC11, DPPA4, DUSP19, DUSP22, FGF1, GDE1, GINS1, GK5, GTF3C6, HOXC9, IL33R, IMMP1L, IQCK, IRAG1, KEL, LY9, MAGEA12, MASP2, MED11, MYBPC1, MYO9B, NRAS, PEAR1, PLBD1, PLRG1, PMFBP1, PRSS27, PRSS3, PSPH, PTPRC, RAC1, SELL, SH3BP1, SLC4A8, SPG21, TIGIT, TMBIM4, TMC4, TMED10, TP53, UBE2K, UBE2L6, UBE2T, UCHL1, UPP1, ZNF214
Column: 41591_2023_2304_MOESM9_ESM.xlsx-2e-RAM

Genes (104): ACER1, ACOX2, ADGRF1, ADRA2A, ALOX15, ALOXE3, BEST3, BMP3, BMP5, BTNL3, CASP2, CCDC102B, CCN4, CD7, CDC27, CDCP1, CDK18, CKMT1A, CORO1C, COX5B, CPNE6, CRTC1, CSNK1E, DUSP11, EAF2, EMD, FERD3L, FNDC8, FPGS, GABPA, GJC3, GMEB2, GNAT2, HEXA, IDH3G, IKBKG, ILF2, IMMT, IRF2, ITPA, KLK7, KRAS, KRT71, KRTAP10-4, KRTAP4-5, LILRA5, LIPC, LRIT3, MMP10, MPZL1, MRO, MRPL21, MRPS17, NBPF3, NCCRP1, NEU2, NFS1, NMT1, NRAS, NRN1, NUCB1, NXF3, OR2T12, OR4K2, PCSK1, PDE11A, PEAK3, PHAF1, PIK3CG, PIPOX, PLEKHA8, PODN, PPP4R4, PRDM11, RALA, RBM34, RNF144B, RNF183, RNPC3, RPS6KL1, RRAS2, RXFP2, SAMD8, SERINC2, SERPINA1, SFXN5, SIGLEC12, SIVA1, SLC35B2, SLC5A8, SPATS1, SPINT2, TCF12, TELO2, TGM4, TMEM121, TMEM33, TMEM37, TRAPPC6B, TRIP13, VTI1B, XCR1, ZNF684, ZP3
Column: 41591_2023_2304_MOESM9_ESM.xlsx-2e-Post_MAPKi

Genes (198): AADAC, ABCC6, ADAM28, ADM, AFM, ALDH3B2, ANGEL2, ANXA6, ARK2C, ATP6V0A1, ATXN7L1, B2M, BEND5, BEST2, BHLHE22, BMAL1, BMX, BTBD7, BTNL8, C12orf76, C1QTNF9, C2CD3, CAPN12, CCDC185, CCDC60, CCDC7, CD1B, CD1C, CD53, CDA, CDC73, CDHR2, CDIN1, CDS1, CEMIP, CHAT, CLCNKA, CLVS1, CNST, COL4A4, COLEC11, CRNKL1, CSF1R, CYP2A7, CYP39A1, CYP3A7, CYP4F2, DCX, DDX4, DDX50, DMRTC2, DNPEP, DOK2, DUS3L, DYTN, EBF1, ECSIT, EIF1AX, EML4, EPHA1, EPN2, ERLIN1, FAM107B, FAM3B, FBLN5, FBXW12, FCER2, FCN2, FGFR4, FRS3, GALNT14, GARIN1B, GGTLC2, GHDC, GIMAP7, GLMN, GPR148, GPR151, GRM4, H2AC11, HABP2, HAO2, HAUS8, HTATIP2, IDO1, IL1R2, IL21R, IP6K3, IRAG2, ITGA11, IZUMO1R, KDF1, KLF17, KLK4, KLK9, KRTAP3-3, KSR1, LHFPL7, LMOD2, LYLDT1, LZTR1, MATCAP2, MCM10, MEF2D, MEMO1, MIP, MORN1, MTREX, NCBP3, NEURL1, NF1, NFKBIL1, NLRP8, NPEPL1, NR4A2, NUBPL, NUFIP1, NUP210, OGDHL, OGFRL1, OR10A4, OR10G8, OR2L3, OR51B5, OR51V1, OR5AK2, OR5AS1, OR5H15, P2RX7, PA2G4, PDP2, PIGT, PIK3CD, PLIN3, PNLIP, POU2F3, PRAMEF1, PRKCQ, PRR23C, PRSS22, PSG11, RABEP1, RAP1B, RCAN2, REG3A, RGMA, RGS6, RHAG, RPL3, SACK1C, SCARA5, SENP2, SIGLEC10, SLC17A3, SLC22A10, SLC22A6, SLC22A9, SLC35A2, SLC35F2, SLC45A4, SLC60A2, SLCO2B1, SMOC2, SPAG11B, SPDYE1, SPINK5, SUPT4H1, TAS2R8, TBX15, TBX21, TBX6, TCEA3, TCF23, TFCP2L1, THBS1, TIAL1, TIPE3, TMBIM4, TMC3, TMC7, TMEM33, TNFRSF8, TNMD, TRAF5, TRAPPC6B, TRAT1, TRIM67, UBE3B, VIM, VTN, ZC3H11A, ZFP37, ZNF157, ZNF334, ZNF345, ZNF516, ZNRF3, ZZZ3
Column: 41591_2023_2304_MOESM9_ESM.xlsx-2e-Post_ICB

Genes (12): ARID2, BRAF, CDKN2A, MAP2K1, NRAS, PPP6C, PTEN, RAC1, SNX31, TACC1, TP53, WHR1
Column: 41591_2023_2304_MOESM9_ESM.xlsx-2g-h-SKCM_studies

Genes (38): ADAM7, BRAF, BRINP3, C6, CAPZA3, CASR, CD163, CD163L1, CDH9, CYRIA, DCC, DSG4, EYA2, FSTL5, FYB2, GJB2, GRIN3A, GRM3, JAKMIP2, MAGEC1, NPAP1, NRAS, ODAD2, OR4K15, PPP6C, PTPRK, RAC1, SACK1B, SI, SLC15A2, TLR4, TNC, TNR, TP53, TPTE, USH1C, WDR49, ZNF385D
Column: 41591_2023_2304_MOESM9_ESM.xlsx-2g-h-Unnamed_1

Genes (44): AKIP1, APC, ARID2, BRAF, BRD7, CDK4, CDKN2A, CNOT9, CTNNB1, DACH1, DDX3X, DSPP, EZH2, FOXK2, GSTZ1, HRAS, HS3ST4, KANSL1, KCNQ5, KMT2B, KRAS, MAN1A2, MAP2K1, MEN1, NF1, NRAS, PDE7B, PGR, PLXNC1, PPP6C, PTEN, RAC1, RB1, RNF217, RUNX1T1, SETD2, SLC27A5, SLC30A10, SPRED1, STXBP5L, TP53, WHR1, ZFX, ZIC5
Column: 41591_2023_2304_MOESM9_ESM.xlsx-2g-h-Unnamed_2

Genes (40): ACD, ARID2, B2M, BRAF, CCDC28A, CCNQ, CDKN2A, CNOT9, COL9A2, CTNNB1, DDX3X, EMG1, GNAI2, IDH1, ITGA4, KNSTRN, LRRC37A3, MAP2K1, MRPS31, MSR1, NDUFB9, NF1, NRAS, OXA1L, PCED1B, PPIAL4G, PPP6C, PTEN, RAC1, RAPGEF5, RB1, RCAN2, RPS27, SIRPB1, TBC1D3B, TMEM216, TP53, WDR12, WHR1, ZFX
Column: 41591_2023_2304_MOESM9_ESM.xlsx-2g-h-Unnamed_3

Genes (12): ARID2, BRAF, CDKN2A, CWH43, KIT, MAP2K2, NF1, NRAS, PTEN, RB1, SF3B1, TP53
Column: 41591_2023_2304_MOESM9_ESM.xlsx-2g-h-Unnamed_4

Genes (9): ARID2, BRAF, CDKN2A, KMT2B, MAP2K1, NRAS, PTEN, RB1, TP53
Column: 41591_2023_2304_MOESM9_ESM.xlsx-2g-h-Unnamed_5

Genes (24): ARID2, BRAF, BRD7, CDK4, CDKN2A, CNOT9, COL5A1, CTNNB1, DACH1, DDX3X, GNA11, HRAS, IDH1, KIT, KRAS, MAP2K1, MECOM, NF1, NRAS, PPP6C, PTEN, RAC1, RB1, TP53
Column: 41591_2023_2304_MOESM9_ESM.xlsx-2g-h-Unnamed_6

Genes (25): ACO1, ALPK2, ANK3, ARID2, BCLAF1, BRAF, CDKN2A, CTNNB1, FRMD7, KIT, LCTL, MXRA5, NCOR1, NRAS, OR4A16, OR52N1, PIK3CA, PPP6C, PTEN, RAC1, RXRA, WASF3, WHR1, XIRP2, ZNF750
Column: 41591_2023_2304_MOESM9_ESM.xlsx-2g-h-Unnamed_7

Genes (183): A1CF, ACCSL, ACD, ACSL3, ADAM28, ADM, AKAP9, ANKAR, APC, ARID1A, ARID2, ARMC8, ASPM, ASXL2, ATF6, ATG4C, B2M, BABAM2, BCL2L12, BIRC6, BMP5, BRAF, BRD7, BRWD1, CBL, CCDC18, CCDC73, CCNQ, CD72, CDH6, CDK4, CDKN2A, CENPE, CENPF, CEP152, CFAP53, CHD9, CHIC2, CNOT9, CNTNAP2, COL3A1, CRNKL1, CTNNB1, CUL5, DACH1, DCC, DDX17, DDX3X, DGKI, DNAJC13, DPYD, DST, DYNC1H1, EAF2, ECT2, EDN1, EIF1AX, EZH2, FBXO16, FBXW7, FGFR2, FIRRM, FREM2, GABRE, GHR, GINS1, GNA11, GNAQ, GOLGB1, GRM3, GZMA, H3-3B, HERC2, HRAS, IDH1, ISX, ITGA5, KCNQ5, KDR, KIF2C, KIFAP3, KIT, KRAS, LARP1, LCK, LPL, LYST, MAN1A2, MAP2K1, MCTP1, MET, MGA, MORC2, MSH6, MSRB3, MYCBP2, NACA, NCOA7, NF1, NIPBL, NPC1, NRAS, PAX6, PCDH9, PDE1A, PDE7B, PDK4, PHF3, PHIP, PHLDB3, PIK3CA, PLCB4, PLPP4, PPP1R13L, PPP2R5C, PPP6C, PRDM13, PRKAR1A, PSIP1, PSTPIP2, PTEN, PTGER3, PTPRR, RAB3IP, RAC1, RASA2, RB1, RB1CC1, RBP5, REEP5, REV3L, RGS7, RIMS2, RLF, RNF217, RPL22, RPL38, RPL5, RRAD, RSBN1, RUNX1T1, SEMA3E, SETD2, SETD5, SF3B1, SFRP4, SIGLEC8, SIPA1L2, SLTM, SNCAIP, SPRED1, STMN2, SYTL2, TAOK1, TCHH, TFEC, THBS3, THEMIS, TMEM135, TMPO, TP53, TP53I11, TP63, TPR, TPX2, TRRAP, TTC21B, USP34, WHR1, YLPM1, ZBED2, ZFP91, ZFX, ZHX1, ZNF195, ZNF251, ZNF292, ZNF595, ZNF680, ZNF684, ZNF695, ZNF813, ZNF92
Column: 41591_2023_2304_MOESM9_ESM.xlsx-2g-h-Unnamed_8

Genes (122): ACVR1B, ACVR2A, AJUBA, AKT1, APC, AR, ARHGAP35, ARID1A, ARID5B, ASXL1, ATM, ATR, ATRX, AXIN2, B4GALT3, BAP1, BRAF, BRCA1, BRCA2, CBFB, CCND1, CDH1, CDK12, CDKN1A, CDKN1B, CDKN2A, CDKN2C, CEBPA, CHEK2, CTCF, CTNNB1, DNMT3A, EGFR, EGR3, EIF4A2, ELF3, EP300, EPHA3, EPHB6, EPPK1, ERBB4, ERCC2, EZH2, FBXW7, FGFR2, FGFR3, FLT3, FOXA1, FOXA2, GATA3, H1-2, H2BC5, H3-5, HGF, IDH1, IDH2, KDM5C, KDM6A, KEAP1, KIT, KMT2C, KRAS, LIFR, LRRK2, MAP2K4, MAP3K1, MAPK8IP1, MECOM, MTOR, NAV3, NCOR1, NF1, NFE2L2, NFE2L3, NOTCH1, NPM1, NRAS, NSD1, PBRM1, PCBP1, PDGFRA, PHF6, PIK3CA, PIK3CG, PIK3R1, POLQ, PPP2R1A, PRX, PTEN, PTPN11, RAD21, RB1, RPL22, RPL5, RUNX1, SETBP1, SETD2, SF3B1, SIN3A, SMAD2, SMAD4, SMC1A, SMC3, SOX17, SOX9, SPOP, STAG2, STK11, TAF1, TBL1XR1, TBX3, TET2, TGFBR2, TLR4, TP53, TSHZ2, TSHZ3, U2AF1, USP9X, VEZF1, VHL, WT1
Column: 41591_2023_2304_MOESM9_ESM.xlsx-2g-h-Pancancer_studies

Genes (58): AKT1, AMER1, APC, ARID1A, ARID1B, ARID2, ATM, B2M, BAP1, BRAF, CBFB, CDH1, CDK12, CDKN1B, CDKN2A, CTNNB1, ELF3, ERBB2, ESR1, FBXW7, FOXA1, GATA3, GPS2, KDM6A, KIT, KMT2C, KMT2D, KRAS, MAP2K4, MAP3K1, MAP3K21, MAX, MGA, NCOR1, NF1, NF2, NRAS, PBRM1, PIK3CA, PIK3R1, POM121L12, PTEN, RB1, RNF43, RUNX1, SETD2, SMAD4, SMARCA4, SOX9, STK11, TBX3, TCF7L2, TGIF1, TP53, TRIM49B, VHL, ZFP36L1, ZFP36L2
Column: 41591_2023_2304_MOESM9_ESM.xlsx-2g-h-Unnamed_14

Genes (199): ABL1, ACVR1B, ACVR2A, AJUBA, AKT1, ALK, AMER1, APC, AR, ARAF, ARHGAP35, ARID1A, ARID2, ASXL1, ASXL2, ATF7IP, ATM, ATR, ATRX, ATXN3, AXIN1, AXIN2, B2M, BAP1, BCL2, BCOR, BRAF, BRCA1, BRCA2, BRD7, CACNA1A, CASP8, CBFB, CCND1, CDH1, CDK12, CDK4, CDKN1A, CDKN1B, CDKN2A, CDKN2C, CHD3, CHD4, CHD8, CHEK2, CIC, CNOT9, CREBBP, CTCF, CTNNB1, CTNND1, CUL1, CUL3, DAZAP1, DDX3X, DNMT3A, EEF1A1, EGFR, EGR3, EIF1AX, ELF3, EP300, EPHA2, EPHA3, ERBB2, ERBB3, ERCC2, ESR1, FAT1, FBXW7, FGFR1, FGFR2, FGFR3, FOXA1, FOXA2, FUBP1, GATA3, GNA11, GNAQ, GPS2, GRIN2D, GTF2I, H1-2, H3-3A, H3-5, HGF, HLA-A, HLA-B, HRAS, IDH1, IDH2, IL7R, INPPL1, IRF2, IRF6, JAK1, JAK2, JAK3, KANSL1, KDM5C, KDM6A, KEAP1, KIT, KLF5, KMT2A, KMT2B, KMT2C, KMT2D, KRAS, KRT222, LEMD2, MACF1, MAP2K1, MAP2K4, MAP3K1, MAPK1, MGA, MGMT, MLH1, MSH2, MSH3, MTOR, MYC, NCOR1, NF1, NF2, NFE2L2, NIPBL, NOTCH1, NOTCH2, NRAS, NSD1, PAX5, PBRM1, PCBP1, PGR, PIK3CA, PIK3CB, PIK3CG, PIK3R1, PIK3R2, PLXNB2, PMS1, PMS2, POLE, POLQ, PPP2R1A, PSIP1, PTCH1, PTEN, PTMA, PTPN11, PTPRC, RAC1, RAF1, RARA, RASA1, RB1, RBM10, RHEB, RHOA, RNF111, RNF43, RPL22, RPL5, RUNX1, SCAF4, SETBP1, SETD2, SF1, SF3B1, SIN3A, SMAD2, SMAD4, SMARCA1, SMARCA4, SOS1, SOX17, SOX9, SPOP, STAG2, STK11, TBL1XR1, TBX3, TCF12, TGFBR2, THRAP3, TLR4, TP53, TRAF3, TSC1, U2AF1, UNCX, USP9X, VHL, WT1, ZC3H12A, ZFP36L2, ZNF750
Column: 41591_2023_2304_MOESM9_ESM.xlsx-2g-h-Unnamed_15

Genes (95): AKT1, APC, APOL2, ARHGAP35, ARID1A, ARID2, ASXL1, ATM, B2M, BAP1, BCLAF1, BCOR, BHMT2, BRAF, CASP8, CBFB, CDH1, CDKN1B, CDKN2A, CHD4, CHD8, CIMIP2A, CNBD1, CREBBP, CTCF, CTNNB1, DDX3X, DNAH12, DNMT3A, EGFR, EP300, ERBB2, ERBB3, FAT1, FBXW7, FGFR2, FGFR3, FLT3, GATA3, GNPTAB, GPS2, H4C5, HLA-A, HRAS, HSP90AB1, IDH2, INTS12, IRF6, KDM5C, KDM6A, KEAP1, KMT2C, KRAS, MAP2K4, MAP3K1, MGA, MTOR, MYD88, NF1, NFE2L2, NOTCH1, NPM1, NRAS, ODAM, OMA1, PBRM1, PIK3CA, PIK3R1, POLE, PTEN, RAC1, RASA1, RB1, RHOA, RPL5, RPS2, RUNX1, SERPINB13, SETD2, SETDB1, SF3B1, SMAD4, SMARCA4, SMARCB1, SMC3, SPOP, STAG2, STK11, TBL1XR1, TIMM17A, TP53, TP53BP1, U2AF1, VHL, ZNF483
Column: 41591_2023_2304_MOESM9_ESM.xlsx-2g-h-Unnamed_16

Paper: PMC10202813 (part 2 of 2)
